Paper: PMC12371027 (part 3 of 3)
Source: Rummagene, which extracts columns of genes from supplementary tables. Genes are given as human symbols even where the study used another organism, and not in the table's order.

Column: 42003_2025_8373_MOESM6_ESM.xls-LOG2_1-GeneID
Genes (238): C1orf35, RPL6, ENTR1, FLG2, NEDD4L, ACACA, EEF1A1, MT1X, LSM14A, PTPN13, MCCC1, RPL34, SQSTM1, KIF3A, CSTPP1, RPL36AL, KIF7, ZNF655, ACAP2, NAF1, PDCD2L, ECPAS, RPS4X, CDC42, SUMO2, SLC25A5, CEP350, KIF5A, SEC23B, RPS11, MDN1, PLEKHA1, HLCS, KRT16, GAPDH, RPS9, RPL7A, PGAM5, CABIN1, PPP2R2D, SEC31A, JMJD1C, KRT74, H1-4, HBB, XPO1, PATL1, KPNB1, RPL15, RNPS1, ECD, MAGED1, TAGLN2, CENPB, LDHA, PJA1, TUBB, AOAH, RBM11, ALB, RACK1, SERPINH1, KRT6C, KRT17, RPL23, LUC7L2, SLC16A1, COMMD4, TCHP, RPS2, RPN2, DOP1B, SMU1, RPL13A, VDAC2, RPS8, SLC25A6, PSMD1, RPS27, FAM193A, OFD1, RPS5, SEC24B, PLA2G1B, PRMT1, SLC7A5, DDX3X, TUFM, SPRR1B, FBXO24, MRE11, RPL26, GNB4, CSDE1, FLNA, CEP131, PRPS2, HACD3, ZBTB33, KPRP, RPL7, RPL10, KRT5, PRSS1, RPS26, KRT14, HBA1, SNRPD1, DVL3, RPL35A, ARGLU1, H3-7, DNAJA1, RPS7, RPS6, RPF2, RPS20, NAA15, RPL29, SEC16A, NMT1, WWOX, PPP6R1, PSMC1, SRSF2, H3C1, RANBP2, RPL13, RPL11, PSMD4, RPS3, RPL12, RAB21, RAN, PJA2, PC, YTHDF3, RPL31, RPL3, CTTN, RPS23, H2BC21, H1-2, ATM, ACACB, SKA3, XRN1, RPL21, KLK14, TRAP1, SIN3B, SLC1A5, EIF5AL1, UBA52, DVL2, RPL18, HIP1, GPRIN1, RPS14, PCCB, UTP15, PPP1CA, DYRK3, ACTG1, TXNL1, CENPV, KRT1, KRT2, APC, UFL1, IPO7, CPEB4, DST, RGPD1, IKBKG, EIF4ENIF1, RPL18A, RPL22, PCM1, P4HB, SEC24A, YWHAZ, EIF4A2, RPA2, IPO4, UGT2B17, ATP5F1A, TSPY4, STRN4, ZZEF1, DICER1, IGF2BP3, AKAP11, GPI, H2AC20, CEP192, TNRC6A, KRT9, PDE2A, MRTFB, RAB10, KRT81, H3C15, ACOT7, RPL28, HSPA1B, LEMD3, EIF3E, RCC2, PCCA, PDAP1, RPL9, H3-3A, WDR12, HNRNPA1L2, SUMO1, FBL, PHB2, PCBP2, NAA30, FAT1, RPL8, IARS2, HAUS2, RPN1, KRT6B, ACTB, BRIX1, ATG2B, YBX1, MRTFA, KPNA6, CCP110, TAF7, CORO1B, HRNR, EIF4G3, KRT10

Column: 42003_2025_8373_MOESM6_ESM.xls-Crapome_Cleaned-GeneID; 42003_2025_8373_MOESM7_ESM.xlsx-Sheet_1-DYRK3_KD
Genes (124): PSMC1, DOP1B, PATL1, RAB10, CENPV, MAGED1, HACD3, TAF7, BRIX1, WWOX, EIF4ENIF1, SLC7A5, SLC16A1, NMT1, NAA15, RPL36AL, KIF3A, IPO4, FBXO24, CABIN1, ATM, DST, APC, PPP6R1, KLK14, DICER1, GPI, PLEKHA1, NAA30, ENTR1, RAB21, RPF2, YTHDF3, KRT81, SEC24A, CSTPP1, ACOT7, SMU1, PDE2A, RACK1, CEP350, HBB, ZZEF1, SKA3, TXNL1, COMMD4, ECD, JMJD1C, AKAP11, EIF4G3, RGPD1, STRN4, SQSTM1, IPO7, UTP15, TCHP, PCM1, SEC16A, ECPAS, PDCD2L, UGT2B17, CORO1B, SEC31A, TSPY4, CENPB, SPRR1B, FLG2, FAT1, HAUS2, OFD1, NAF1, MRTFA, CCP110, IARS2, CSDE1, MRE11, SEC23B, HBA1, DVL2, DVL3, FAM193A, WDR12, ARGLU1, PJA2, RPN2, PRPS2, KIF7, EIF3E, CEP131, MT1X, HIP1, GPRIN1, KIF5A, SUMO1, ZBTB33, RBM11, MRTFB, PRSS1, SIN3B, KPRP, GNB4, HLCS, DYRK3, MDN1, PJA1, KPNA6, CPEB4, UFL1, SEC24B, AOAH, XRN1, TNRC6A, N4BP2, LEMD3, CEP192, ACAP2, ZNF655, PLA2G1B, ATG2B, RPA2, NEDD4L, PTPN13, CDC42, IKBKG

Column: 42003_2025_8373_MOESM7_ESM.xlsx-Sheet_1-DYRK3_TurboID
Genes (215): HNRNPA2B1, NACA, PPFIA1, WDR75, MYOF, NUP155, SRSF8, PPP6R3, SFPQ, CAPRIN1, RPS13, OSBPL8, EMD, NUSAP1, GNL3L, AP2A1, ERH, CLTA, DDX6, PPP1R9A, DHX33, UBAP2L, PRPS1, SOAT1, LRRC40, SLC25A22, RAVER1, CDC37, TXNL1, LARP1B, TFG, PPIL2, NDUFS1, SPICE1, FXR1, HSDL1, SACK1H, GPX4, YTHDF2, CSDE1, GRWD1, SLU7, TDRD3, POM121, CSRP1, HNRNPD, MRPS7, XPOT, DNAJC11, MRPL37, RPS27L, LSG1, TTK, TOMM40, TARDBP, PCM1, SEC24C, HELZ, POLDIP3, RBM10, CCDC6, TOP3B, GCN1, DHX30, SEC23A, RTCB, HMMR, RGPD3, RBM14, RBM27, DDX10, BTBD3, IK, TDP2, RTRAF, EEF1E1, FUBP3, CNN3, PLEKHA5, DNAJA2, MRPS30, MRPL20, ABRAXAS2, CLASP2, KPLCE, RPL26, TMEM165, MIS18BP1, G3BP1, SEC23IP, NUP160, FARP1, SKP2, ODF2, HNRNPK, XPO7, XPR1, SETD2, NUP133, SEC24B, SEC24A, SURF4, XPO1, YTHDF1, POLD3, LARP1, PRCC, SEC13, GEMIN4, CLTC, NXF1, ASPM, PATJ, HNRNPR, UPF3B, ACSL3, PFKP, WDR3, SCYL1, DYRK3, DDX5, NHS, HNRNPA1, DEPDC7, NMD3, ATAD3B, RAB8A, CTBP2, CEP192, CTNND1, ANKLE2, TUBB8, SNRNP48, CEP152, PPHLN1, NUDC, XRN1, SND1, SEC16A, BTF3, ABCD3, PKP3, ABCD1, UQCRQ, UPF1, SUMO1, PALLD, DHX57, SMC1A, LAS1L, LSM12, CSNK2A2, TUBG1, NAMPT, KIDINS220, GIGYF2, MPHOSPH10, PABPC4, NUP107, RAB21, CD2BP2, C11orf98, CEP97, ANKRD28, UBE2D2, SQSTM1, DPM1, TNRC6B, HNRNPA3, ZFR, FADS1, C2CD3, EIF4E, FAM193A, TRRAP, CEP72, AHCYL1, ELOVL5, AP2B1, PPP6C, PSPC1, OFD1, PDLIM7, YLPM1, KPNA1, DHX16, MRPS22, DRG2, PTDSS1, HNRNPF, PPIL1, RBM12B, UBE2I, EIF2S1, NOP14, HNRNPUL1, AKAP8, DDX20, SEC22B, APC, CCDC138, CELF1, TASOR, FAM120A, ACOT7, BEND3, MRPL43, DDX19A, SLC35E1, RBMX, FUS, UBR5, SEC23B, PRRC2A, MRPS2

Column: 42003_2025_8373_MOESM7_ESM.xlsx-Sheet_1-DYRK3_AP-MS
Genes (219): RPL34, ZC3H11A, CHTOP, HNRNPM, RPL36AL, SYNCRIP, RPL13, RPL10, SAP18, MOV10, RPL18, SRSF8, RPS15A, RPS7, ACIN1, FUS, ILF3, ELAVL1, IGF2BP1, SARNP, SEC16A, U2AF1, RPL27, XRCC6, NKAP, RPLP1, FKBP5, ALYREF, DDX5, RPL6, RPL30, SF3B3, IGF2BP3, PRPF8, MATR3, RPS20, LARP7, KIF2A, SRP9, RPL12, PTBP1, RBM8A, SNRNP200, PRMT1, PRP4K, SEC13, THOC2, DDX17, GPALPP1, HUWE1, NKTR, EIF4A1, SF3B1, RPL7A, RNPS1, NCBP1, SRSF9, RPL27A, SNRNP40, HNRNPA1, UBR5, RPL17, HNRNPH1, RPS27L, YBX1, EIF4A3, ZC3H14, FAM133B, RPL18A, HSPA8, RPS26, CPSF1, DDB1, PRPF19, PYCR2, RPS13, RPS2, THRAP3, LARP1, YBX3, NAA15, MFAP1, SEC23A, HNRNPL, CFAP20, SRRM2, PTGES3, RPS8, RPL14, TJP2, C1QBP, SEC24A, MEPCE, ZC3H18, DHX30, HNRNPC, CDC5L, RPL15, HNRNPR, RBBP6, RPS3, HNRNPAB, RPL3, MAGOHB, RPL23A, RPS9, XAB2, DDX39A, DYRK3, HNRNPU, SEC24B, CLASRP, RPS12, TRA2A, FXR1, EFTUD2, RPS24, RPL13A, HNRNPD, RPL10A, SRRT, PNN, HSPA5, RPS17, RPS5, PABPC1, AQR, SRSF3, RPL24, HNRNPA2B1, RPL4, RPS3A, POLDIP3, FMR1, HSP90AB1, THOC5, CSNK2B, USP39, SRP14, SRRM1, RPS6, ERH, BUD31, DDX21, YWHAE, TRA2B, SNRPD2, PGAM5, PLRG1, SRSF1, CSNK2A1, RPLP0, HNRNPF, HSP90AA1, BCAS2, HNRNPA3, CDC37, DDX50, HSPA1A, DDX6, RPL9, DHX36, RPL11, RPS23, DAP3, TRIM41, RPS10, SRSF2, PABPC4, RPL21, ILF2, SRSF5, RPS15, DDX41, CLK2, RPS14, RPSA, SRSF10, FIP1L1, RPL32, SNRPD1, RPL28, FXR2, HNRNPK, CSNK2A2, SNRNP70, MRPS27, SEC23B, SRSF6, RPL7, RPS4X, HNRNPA0, SNW1, DDX23, MRPS23, RPL8, RACK1, BCLAF1, RUVBL1, RPL26, RPL36, UPF3B, RBMX, DHX15, PABPN1, DHX8, CPSF2, SRSF7, PRPF6, EIF2S3, CHERP, RPS16, RPL5, RPS27A, PRPF38A, GEMIN4, C1orf35, RPS11, DHX9

Column: 42003_2025_8373_MOESM7_ESM.xlsx-Sheet_1-DYRK3_DMSO
Genes (247): RPS20, PABPC1, BTF3, SEC13, DNAJA3, RPL14, PWP1, USP10, SRSF7, SEC23B, CKAP4, DYRK3, DDX17, YBX1, RBMX, AKAP8L, ELOB, NONO, RALY, RNPS1, RPL32, RPL10, ILF2, HNRNPU, RACK1, RPL36, PABPN1, PRRC2C, HNRNPA1, RPS18, RPS4X, IGF2BP1, SRRM2, RTCB, HNRNPR, EIF3H, PABPC4, EIF3B, HNRNPL, SNRPE, RPL23, RPS16, RPL3, SRSF3, MRPS22, SEC23A, PSMA7, RPLP1, CDC37, HNRNPA2B1, C11orf98, G3BP1, SERBP1, MRPS23, RPL6, RPS29, MRPL46, HNRNPK, SNRPB, ILF3, MRPS31, SEC24A, HADHA, RPL39, SNRPD1, SRSF1, RPL21, NUCLEOLIN, FXR1, SNRPD3, SRSF2, RPS11, RPL26, RPL38, CCDC124, RPS12, EIF3A, RPSA, EIF3I, BCAS2, CHTOP, RPS14, PSMB2, RPL11, SRRM1, RPL18A, PLRG1, MRPL24, RTRAF, RPL34, HSP90AB1, EXOSC3, RBM39, HNRNPA3, HNRNPDL, RPS23, RPL8, DDX39B, RPS25, PSMB4, RPL27, RPL35A, RPL28, LARP1, RPS3A, PRPF19, SRSF6, SEC24B, RPL7, TRA2B, EIF6, RSL1D1, DAP3, RFC4, EXOSC2, UBAP2L, HSP90AA1, LUC7L, ELAVL1, SEC16A, ALYREF, CHCHD3, SRP9, SNRPD2, LYAR, RPL17, PPP1CC, RPL13A, RPL9, RPS5, RPLP0, THRAP3, RPL31, RPL10A, MRPS9, ATAD3B, RMDN3, GRWD1, RPL24, RPL19, UBR5, RPL18, RPL12, LRRC59, BCLAF1, MRTO4, IGHMBP2, RPL37A, CDK13, NPM1, RPS2, SRSF5, MRPS21, RPL36A, RPL35, RPL7A, SON, DDX6, HNRNPAB, FKBP5, GNL2, RPL22, PNN, RPL15, RPS7, RPS24, YBX3, PRPF4, SND1, HNRNPD, RPS19, RBBP6, DHX9, NEMF, RPS10, RPS8, UPF1, RPS17, EIF3F, RPS26, VIM, GNL3, RPL30, RPL29, ZC3HAV1, SRP14, DDX21, SNRNP70, DDX5, PRPF40A, G3BP2, RPLP2, RPS13, RPL27A, RPS3, CDC5L, PSMC3, RPL5, RPS27, RPS6, RPS9, RPS27L, MRPL49, HNRNPM, RPL4, RPS28, STAU1, IGF2BP2, HNRNPC, RBM25, EEF2, EIF4A3, SRSF10, RPS15, NACA, IMMT, PSMA4, RPL13, IGF2BP3, H1-10, PRP4K, SFPQ, ERH, PCM1, RPS21, FAU, TOMM40, ELOA, LARP4, RUVBL2, NSUN2, EIF2S1, NOP2, EIF3G, DDX50, SYNCRIP, RPS15A, PTGES3, MATR3, PSMA6, RPL23A, BRIX1, CAPRIN1, SNRPF, HNRNPA0, PRPF3, EIF3D

Column: 42003_2025_8373_MOESM7_ESM.xlsx-Sheet_1-DYRK3_GSK-626616
Genes (481): RSL1D1, RPL7A, PTGES3, CEP170, TBL1XR1, PSMD11, WDR5, EIF3I, ISY1, SRP14, HACD3, RBM28, CCT2, YBX1, RPS14, LAS1L, NCAPD3, VCP, DCAF7, SEC23B, CCT6A, YTHDC2, RPL10A, RBBP5, SNRPD3, HNRNPF, UPF1, PSMC1, EP300, POLRMT, SF3B3, SRSF3, EFTUD2, SNRPD1, RPL22, RPL19, SNRNP40, PPP6C, H1-4, PNN, DHX8, DHX57, EIF4A3, AKAP8L, SRSF10, SNRPD2, MRPL4, PFDN6, RPS2, RPL14, EIF2S1, SMN1, GEMIN2, MOV10, RPL23, ERH, EXOSC9, DNAJC7, DHX9, FOXK1, RPS25, CCDC12, CKAP4, PNMA2, EIF2S3, PSMD7, RPS8, EIF3F, EIF3L, MRPS31, HNRNPC, EXOSC2, PA2G4, EEF2, NAP1L4, PSMA4, PRP4K, RMDN3, EIF4G2, LTN1, ANKRD28, HSPA6, POLR2E, BOD1, RUVBL1, BCLAF1, DDX1, RPL5, RPL11, MRPS22, MCC, RPL18, MRPS34, WRNIP1, CCT8, NSUN2, DNAJA2, ZC3HAV1, KPNB1, IGF2BP2, RPS17, EIF4G1, MRPS26, ASH2L, SRSF5, PRPF3, RPL26, TRA2B, YTHDF1, CXXC1, GTF3C5, YWHAH, EIF3B, CDK12, IGF2BP1, YWHAQ, IRS2, MRPS7, PSMD1, SON, RPLP1, HUWE1, UBR5, CAD, PURA, PSMA6, VAPA, IPO4, RIOK1, RBM34, DNAJC10, HSPA8, DDX23, KPNA2, RPL18A, DNAJC11, SIRT1, EIF3K, MRPS27, RPL8, SRPK1, NACA, RBMX, CSNK1A1, LTV1, WDR82, SERPINB6, YBX3, CDC37, EBNA1BP2, THOC6, SETD1B, FXR1, ASCC3, DCAF5, RPS21, SERBP1, CAPRIN1, PSMC2, RPLP2, RPS20, HNRNPL, DDB1, YWHAZ, USP7, STAU1, HNRNPDL, RPS18, DICER1, EIF3E, RPS7, ILF2, PDCD4, SRSF1, BIRC6, PSMC3, FAM53C, CCDC124, DDX39B, SF3B1, PSMD14, RPS11, RPL10, PRMT5, KIF2A, YWHAE, HSP90AB1, IGF2BP3, G3BP2, DDX21, RBM39, RPL15, RBM15, AQR, DNAJA3, PSMC6, RBM27, MRPS2, NPM1, HNRNPA2B1, POLDIP3, RPS15, DDX39A, MTREX, FAU, RPL37, NOP2, SEC24B, PSMA2, PPP6R3, RPS4X, EIF3G, BAG2, HCFC1, C1QBP, USP11, GNL2, HNRNPUL1, MATR3, ATAD3A, CCT4, WDR77, NUDT21, SND1, SRRM2, DDX50, NUCLEOLIN, MRPS23, LRRC59, IMMT, RPL37A, CCT3, EIF3M, SETD1A, PRPF40A, PRKAR1A, REXO4, XRCC5, ABHD10, CALM1, DHX15, NIP7, RPL30, BOD1L1, MDN1, MKRN2, PNO1, RPL32, NEMF, RPS3A, PSMD13, RPS12, DHX30, ZC3H11A, XAB2, PSMA3, HNRNPM, CCDC50, GRWD1, RPL36, HNRNPK, RPL35A, SNW1, SYNCRIP, BUB3, CDC5L, FKBP5, SLC25A13, SEC23A, SYF2, USP9X, RPL13, G3BP1, PGAM5, ELP1, HNRNPA0, VDAC2, NAP1L1, HECTD1, SRSF2, YWHAG, SNRPB2, PSMC4, PLRG1, DDX6, MAGOHB, STRAP, PIH1D1, HNRNPA3, ILF3, PPP5C, RIOK2, ATAD3B, BRIX1, RPS6, PABPC1, DDX5, EXOSC4, STIP1, EIF4A1, PPP1CC, TOMM22, SRRT, NVL, EIF6, RPS16, RPL27, PTBP1, SEC13, WDR26, RPL17, CLTC, PRPF19, CSNK2B, ARHGEF2, RPL12, OGT, PSMB4, RPL23A, RPSA, CRNKL1, RPS10, ZCCHC8, HNRNPU, NOB1, PSMD2, RPL24, ZSWIM8, GPSM1, RUVBL2, DDX3X, PSMD6, PPM1G, DDX20, TP53, CCT7, PSMB3, STUB1, ATXN2L, ARHGEF11, TSR1, KHDRBS1, DYRK2, SF3B2, NFATC3, NPLOC4, RPL6, NFATC4, HNRNPH1, HSP90AA1, PSMB1, RPS19, SEC24A, PSMA5, PASK, KEAP1, PSMA7, RPS15A, GEMIN5, RTCB, PPIE, TRIM28, PABPC4, GNL3, TJP2, CDC27, DNAJA1, ZNF207, NCBP1, ANKRD52, AIFM1, RPL3, ZNF830, DNAAF10, PRKRA, RPL9, PRPF8, FBL, IPO7, RPL4, HNRNPAB, AKAP8, BYSL, MRPL12, RPL7, RPAP3, DPY30, CSDE1, RPS13, SRSF6, PRDX4, SNRPA, RCN2, RPL31, RNPS1, RPL28, MRPL47, PSMD4, HSPA1A, U2AF2, SORL1, RTRAF, EXOSC10, RPS24, PRKDC, RPS27A, ELAVL1, RPS9, HNRNPA1, HNRNPR, SRPK2, RACK1, HSPA9, RPL35, TBC1D4, DCAF1, UFD1, PRRC2C, EIF3D, EIF3H, PPAN, SNRPF, BCAS2, PSMB2, DDX17, CSNK2A2, POP1, SNRNP70, MYBBP1A, LARP1, SNRPB, HAT1, RPLP0, YWHAB, RPS27, SMG6, RPL21, PSMD12, FIP1L1, CCT5, TRA2A, SRRM1, PSMC5, DYRK3, CHTOP, MSI2, PPIL1, ALYREF, ABCF2, PCM1, SRSF7, RPS23, RBM15B, GTF3C4, URI1, SNX9, PSMD3, RPL22L1, BTF3, EIF3CL, RBM25, PPP2R2A, RPS5, RPL27A, RRP1B, LRPPRC, XRCC6, RPS3, PSMA1, GEMIN4, RPS28, EIF3A, TCP1, RPL13A, RPS26, AIP, RBBP7, SNRNP200, CSNK2A1, RPS29, DAP3

Column: 42003_2025_8373_MOESM7_ESM.xlsx-Sheet_1-DYRK2
Genes (68): ASH2L, LRRC49, OFD1, ENTR1, PHF5A, DDA1, XRN1, NUP85, DCAF1, PRKAR1A, NUP98, TP53, SRPK1, ARHGEF2, DDX27, SEH1L, BIRC6, KIDINS220, KIFAP3, RBM28, PATJ, UBR5, ANKRD52, MOV10, KIF3B, SEC16A, UPF1, KIF3A, CCDC138, GYS1, CCDC88A, FAM171A1, DST, PPP6C, VANGL1, PCM1, EBNA1BP2, NUP160, PPP6R1, GTPBP4, SETD1A, MRTFB, RBBP5, NUP107, PHKB, CXXC1, TP53BP1, EPHA2, ANKRD28, RBM34, EIF4A1, LTV1, RASAL2, H2AX, SLC4A7, DDB1, KTN1, PPP6R3, SNTB2, UTRN, DDX54, UBR4, ARHGEF12, PPP6R2, STAU1, PES1, NUP133, BLTP3A
